Paper: PMC13526002
Source: Rummagene, which extracts columns of genes from supplementary tables. Genes are given as human symbols even where the study used another organism, and not in the table's order.

Column: v1.xml-Table_3-Sample_name
Genes (9): SP1, SP2, SP3, SP4, SP5, SP6, SP7, SP8, SP9
